Paper: PMC4943531
Source: Rummagene, which extracts columns of genes from supplementary tables. Genes are given as human symbols even where the study used another organism, and not in the table's order.

Column: supp_ofw101_ofw101supp.docx-0-Closest_Gene
Caption: Supplementary Data
Genes (62): ERC1, WLS, MIMS1, NTAN1, SOX6, SP7, PKDCC, LRP5, CCDC170, CDKAL1, RPS6KA5, MAPT, SMG6, CPN1, NME8, CYLD, AXIN1, IDUA, ANAPC1, MPP7, TNFRSF11B, SOST, KLHL42, LIN7C, MEF2C, RSPO3, HOXC6, LEKR1, ARHGAP1, WNT4, DNM3, KCNMA1, PTX4, MBL2, JAG1, SOX9, DCDC1, MARK3, GALNT3, SLC25A13, FOXL1, SUPT3H, STARD3NL, FAM9B, INSIG2, CTNNB1, AKAP11, SALL1, ZBTB40, GPATCH1, HROB, CPED1, TNFRSF11A, WNT16, USF3, ABCF2, DHH, SPTBN1, FUBP3, MEPE, TMEM263, XKR9
